Gene lists read by software from the paper's tables and supplementary files (Rummagene). Names were converted to human gene symbols, whatever the organism studied; row order is not kept.

Genes (231): ST3GAL1 TNP1 GALNT2 NGEF ODAPH TEAD3 BICC1 NRXN2 PLEC EVX2 KLC1 HIPK2 YPEL5 NKX2-1 HOXA2 POU3F2 UCP1 EXOC2 ECE1 FEZF2 RDH13 RRBP1 FOXL1 ZNF608 INHBA KRT15 CCDC33 LIMCH1 SH3PXD2A C8orf34 WBP1L CALML3 ADCY4 WIPF1 EPAS1 PDHA2 MPPED2 CHSY1 TAC1 DENND2D FHIP2B BTNL3 NXPH1 SLX9 CMIP FLNB HLF LMNA EFNA5 SCARB1 CLIP4 ARHGEF4 IL1R2 KCNIP1 CYP11A1 EBF2 HTR1D PPFIA1 DMRT3 POLE4 ANO6 BORCS5 SDC1 HFE CABLES1 ANAPC11 ATP1A4 STC2 PRKCE BET1 POLD3 NEBL FN1 KIAA1614 ARHGEF37 ID4 TBXAS1 PCDHA8 LAPTM4A PKM SLCO2A1 KMT2E ADGRF1 LRMDA APBB1IP PTPRJ NDRG1 CSGALNACT1 MYLK LY6G6C ARID3A ZNF395 HS3ST3A1 DPYD RIPPLY3 NACC2 PCGF3 ART4 PAX3 STARD13 NTRK3 ONECUT1 FHL2 SLC9A3 NTM DAXX CPLX1 C1orf52 FOXD1 ACSS3 PHYHIP RELL1 FAM110A ERGIC1 DOC2B LOC728743 TAF1B DUSP1 MSH4 GALM EFHD2 GPC6 FOXJ3 UNC5C AMZ1 NCOR2 TNFSF18 PCDH10 COA8 CACHD1 KRTAP2-3 SLITRK1 CRTAC1 GABRA2 DDX25 BHLHE40 SFT2D3 ITPRIP FLRT2 RGMB CACNA2D1 AGAP1 IL22RA2 HOXD3 ANKH GNA12 EXTL2 GDPD5 RHOBTB3 PARD6B SYDE1 DAPK3 CERS3 CORO1C KRT39 CPED1 PIK3AP1 CGA AZIN1 DNASE1L3 SMYD3 KRT8 KLF5 SLC7A5 SORCS3 VDAC2 DLG5 MSI2 BARHL2 TVP23A EMX1 ST3GAL4 ALKAL2 TTC7B MEST DIP2C ANTXR1 FSTL5 POU3F1 TBX15 CDC42BPA COL17A1 MAFK CSRNP1 MACROH2A2 JUNB GLRX FOXB1 PCDH7 KIF26B TIMP3 ALX4 STX1A BCL6 CXCL9 SMIM21 ITCH JAK1 ERN1 SH3BP5 PDLIM2 SLC6A6 SSTR5 CTAGE1 IRX4 MARCKS FOXK1 H3-4 DGLUCY FOXG1 MBNL2 NSMCE2 SLC2A1 PHLDA3 INSIG1 PDE10A MORC3 AACS IDH2 SPOCK1 FJX1 TBC1D1 ADAM12 FSTL1 PAPPA2 HOXD4 FLT1 FNIP2 ZNF175 STK24 KRT7
Column: supp_gat044_gat044supp_tables.xls-Table_S3-Data_Summary-Unnamed_1
Caption: Supplementary Data

Genes (153): AQP1 NMUR1 KRT15 ANKRD37 IL1R2 CRACDL LVRN RIPPLY3 SSH1 BAALC ARMS2 KRTCAP3 MCM9 ARHGAP28 EPHA4 BAIAP2L1 JPH1 INHA IFNLR1 INSIG1 PSG9 SART1 DLL4 CARD10 FUT1 TREML2 PCDH1 TEAD4 HPGD IL1A CLDN9 NUAK2 TNFAIP1 DIO2 AMD1 TREM1 CLRN3 WWTR1 PLPPR4 DHRS2 OBSCN PSG2 MN1 SLC2A14 CRH CREB5 KRT19 VWCE SLCO2A1 GRHL1 HTRA4 SERTAD4 QPCT MUC1 RFK CST6 CCDC183 SLC17A8 CD69 EPCAM QSOX1 ZNF236 PLK3 GZMA ZNF268 BTNL9 TJP2 ISG20 GZMH DDHD1 SH2D5 LAMA3 EBI3 PLAC8 ASGR1 NTRK2 CCNY GZMB IL2RB GRHL3 PRSS22 GASK1A ST6GALNAC1 CFAP58 CA4 PTPRCAP IER5 FUT8 COL17A1 PSG5 WSCD1 OLAH TNFRSF10A GH2 CMTM2 ADAM19 MTMR7 MYCN HIVEP1 HSH2D RORA CDA CLIC5 SLC41A2 CGB1 EFNA1 SERPINE1 LIMCH1 ASCL2 ZNF654 PGCKA1 CYP19A1 ARHGAP29 FN1 CD247 ZEB1 N4BP3 NECTIN4 CH25H SACK1B SINHCAF F2RL1 LEP PSG7 PSG4 KLF3 NOTUM ULBP1 PAPPA YPEL4 PANX2 VIT KRT81 PAPPA2 PSG6 ZNF354A CD48 ADAM12 KIAA1586 PLPP2 PPP1R16B TNFRSF25 XPR1 SIGLEC6 PRG2 CORO6 CD3D MALL PROSER1 OVOL2 GPR146 CXCR6 HES2
Column: supp_gat044_gat044supp_tables.xls-Table_S4-List_of_Exp_Probes-Unnamed_1
Caption: Supplementary Data

Paper: PMC3779005
